Paper: PMC2537567
Gene lists read by software from the paper's tables and supplementary files (Rummagene). Names were converted to human gene symbols, whatever the organism studied; row order is not kept.

Column: 1471-2105-9-S9-S16.nxml--ligand_code
Caption: In Table **1**  Naming convention statistics for selected ligandsACOADPATPCOACTPFADGTPNADNAPTPPUDP
Genes (6): ATP8A2, KLK15, WDTC1, SLC25A1, MTG1, CTNNBL1
